Gene lists read by software from the paper's tables and supplementary files (Rummagene). Names were converted to human gene symbols, whatever the organism studied; row order is not kept.

Genes (158): HARS2 MCCC2 MMAB ACADS AARS2 ATP5F1A PTS CPS1 ALDH18A1 FBXL4 SUCLG1 AIFM1 PDHA1 GALC MTFMT POLG ALDH4A1 SCO1 OXCT1 SDHB AUH COX10 CYP27A1 LIAS POLG2 MTPAP PC ATPAF2 PNKD COQ6 DHODH BCKDHA SUGCT HADHA ABAT FECH HTRA2 GCDH PDSS2 FH NDUFS8 TUFM SURF1 MCCC1 SPG7 CPT2 DBT GATM GLDC ETFA HIBCH DARS2 SDHD NFU1 HSPD1 HADHB ALDH6A1 GFM1 PRODH AMT ALDH5A1 TRMU BCKDK ABCB7 ALAS2 DMGDH FXN COX15 SARS2 ACADSB EARS2 MMUT SCO2 CYP11B1 DHTKD1 D2HGDH OPA1 SARDH IBA57 GLYCTK ACADM DLD COQ2 MGME1 NUBPL NDUFS1 ALDH7A1 IDH3B GLUD1 PUS1 DIABLO ACO2 LARS2 STAR OTC MTO1 MMADHC BCKDHB ACAT1 HOGA1 PLN CYP24A1 PDSS1 CYP11A1 MPV17 ELAC2 OAT DGUOK AFG3L2 NDUFV1 PINK1 HMGCL NDUFAF5 ACSF3 PANK2 SDHA COX4I2 NDUFAF3 MMAA YARS2 NNT MUTYH LRPPRC CYP27B1 ETHE1 PCCB IDH2 NDUFS7 NDUFS2 CLPP SUCLA2 XPNPEP3 FARS2 NAGS MRPL3 CYP11B2 CPOX FOXRED1 ACAD8 TK2 HSD17B10 SLC25A1 PHYKPL PDHB CYC1 SLC25A3 PCCA MRPL44 RMND1 HADH MRPS22 ABCD1 UQCRC2 HMGCS2 TSFM IVD ACADVL SUOX
Column: supp_M114.043083_mcp.M114.043083-16.xlsx-TableS9A-Unnamed_3
Caption: Supplemental Data

Genes (31): TMEM216 LTBP2 CLDN16 B3GALT6 PHKA2 KRT6A FGF23 PHF8 CILK1 PHKA1 PIGA PEX3 CYP4V2 SLC19A2 KCNJ1 RFT1 TPH2 TINF2 NSMF BEST1 SMAD6 SNRPE BBS2 CHSY1 KRT6B DNAH5 HS6ST1 B3GALNT2 MOCS1 RPL35A ALG3
Column: supp_M114.043083_mcp.M114.043083-16.xlsx-TableS9B-Unnamed_3
Caption: Supplemental Data

Genes (564): NSD2 WSCD2 DIO3 PNPLA8 FAM3D C11orf21 ZNG1A LRIF1 LTA4H PRLH ITLN2 TESK2 ARHGAP22 RPS13 PHKA2 SLC19A2 FBXO33 STX4 HERC5 PGM1 MPV17L NR1I2 NWD2 UNC13D RPL37 USP2 LIAT1 BBIP1 ATP6V1B2 NUDT17 GRHL3 SIAH3 HADHB KCNJ14 UBE2W NIPSNAP3B DCBLD2 LRGUK FAM162B MYOCD RPL32 HIVEP1 UFD1 SEMA4G CENPV EHBP1 ABCD3 HIP1 SLC45A4 TRPM8 ZMYM4 RTL8A REPIN1 EHD2 TBC1D22A NECAB2 GRAMD2B TMEM101 KRT25 CIDEC NAA38 B3GALNT2 ALOX15 EPB41L4B SLC30A9 TRAPPC5 NCAPG2 CEP41 TTC39B RIPOR1 VN1R4 C1orf174 ACER3 TJP2 BTBD16 KRT27 EEA1 CHST5 ARHGEF10L HSPA4L CFAP77 EPB41L5 RFT1 IFT74 MYO5B AP1G1 FHL2 TSLIG2 IQSEC1 SLC32A1 TBC1D16 MISO1 TMEM37 KRT78 PLEKHB1 GFOD1 KCNAB2 DHRS9 BEST1 RPS15A ARL13A MAPK11 ZPBP SPAG16 FCF1 MGAT4C FRMD5 CATSPERE PODN VIM PPP1R14A KCNJ1 STX16 ATG16L2 FGF23 ELAC2 GLOD5 MAMDC2 KIAA2013 FBXL12 SPMAP1 MIB2 TOP3A DIPK1C GNA12 IGFBP3 MYEOV ADCY1 KRT20 WDR54 OTUB1 SENP7 RPS17 B3GALT2 TRMT2B TMPRSS11D CDK18 TLCD1 OSBPL6 ARHGEF11 RNLS MDFIC MRO TRMT112 IQCH COPS8 B4GALT5 PTCHD4 MINPP1 ASPDH C15orf40 WDR90 PTPDC1 EHMT2 TMEM256 PIK3C2A AMD1 STK35 RFESD LINGO1 H2AZ2 CDK17 PLAA SENP2 GID4 PXMP4 LAPTM4B NPL FAHD2B A4GALT ALOXE3 PSPC1 MGAT4B RPL21 FAM131A BPNT1 KCNH2 RHBDL3 CDH24 CTDNEP1 ZIC4 ABCA5 NEK6 UQCC1 MAP6D1 EFNA4 GRAMD1B H2BW1 ANKRD26 NOL9 CYB5R4 CYB5D2 KRT6B PPIF GALNT8 PPP1R36 ALG3 B3GALT6 TINF2 VASH2 SCFD1 ATP7A SPATA20 ZNF395 DOK5 BOLA3 PLA2G3 ASB8 PBOV1 DCAF5 CFAP221 FREM1 WDR31 KCNS1 CCDC54 MDGA2 BBS2 SDE2 PIMREG SETD9 GMCL1 RGS8 NBEA GTPBP6 MOGS TPM1 CHSY1 ARHGAP36 PRAME DNAJB5 CCDC191 C10orf67 KRT6C FRMD3 TAL2 RUNDC3B CDRT15 TICRR ZNF644 CILK1 FAM107B RASA1 DNAJB12 SMAD6 HPDL MLF1 HOMEZ APLP2 MOCS1 SP110 MSH3 ANKZF1 DENND1A SMIM10 DLG3 RIPOR2 RPP38 HS3ST5 AQP6 FAM193A DIRAS3 NOP16 TNFRSF12A THAP3 MYRIP DIPK1B RPA2 CADM2 SMAD7 CIT PPFIBP2 FBXL4 FAM120B B4GALT6 RPAP1 SRD5A1 RGS10 EXTL3 SNX10 GPAA1 NSMF ZNG1B RTL8B ASIC4 SSH1 GLIPR1L2 SMURF1 MOV10L1 ITIH3 ATG4B BTG1 METTL9 BMP7 EBAG9 PIGA RPL35A FGF22 ATOSB NAXE DCAF17 USP53 METTL25B RPS15 RPP40 PDE11A PEX3 MRM2 CYP2C8 AMPD2 ZCCHC18 SGMS1 PIGX DHRSX RPL37A BDNF GPR161 RSPH3 THSD7A KCNIP2 MARVELD1 PTCHD1 TMEM69 MMD CASD1 GPN1 CDC42EP4 PROC C1orf94 HIF3A TMEM87B TPCN1 HYI SH3BP1 C15orf61 PGAP4 VIPR1 NIPSNAP3A ZCCHC12 MCRIP1 UQCC4 ELMOD1 GUK1 MSI2 FAM185A TRIB1 TMEM216 DNAH5 KRT6A CBR3 CPVL ACYP1 SLC9A6 BTD MUTYH PHACTR3 FAM227A KRTCAP2 CDRT15L2 VWA3A PLCD1 GOT2 IQSEC3 PCMTD2 DTX3L PRUNE2 PHF8 ATP5F1A ATG2A CABLES1 MOB3B SPACA9 PIWIL1 ELP3 NUP188 GFOD2 PXDC1 TIMM29 DNASE2B MTM1 COXFA4L2 RADX CAPN14 ATL2 ASMTL RPL18 PARP2 CDK5RAP1 U2SURP VPS29 ODF2 ZNF669 RIPOR3 TNNI2 CIAO3 LYRM4 PRSS57 BEST4 DENND2D ERI2 TBC1D32 RARA GAL3ST3 UFM1 NT5DC2 CCDC70 JMJD4 CCNP PIAS2 ZNF586 METTL26 SUN3 LTBP2 ADI1 ATP2C1 EFHC1 SNRPE FAM81A RPL15 PHKA1 MCF2L IL24 TAL1 ANKRD62 TRPC7 CXorf58 RPL36A DGKD ADAM32 FAM107A UNC50 KLK11 ATRN KLK7 PPP4R3B MATCAP2 THNSL1 SLC24A4 AKR7A2 SUSD3 RYK SLC7A2 FHIP1B ORAI1 ALS2CL GALC F2R FNIP2 AHCYL1 B3GNT4 NCKAP1 DIS3L ZNF268 CYP4V2 PTPN14 TPH2 EIF3L BEST3 RPL36 RPUSD2 TNK2 C21orf140 SLC66A2 AP5M1 SLC7A3 MRNIP WDR81 GCNT1 FN3K DOCK9 LY6H MMD2 TAF6 AQP3 GCLM RPL34 GCNT2 FAM171B HS3ST2 GORAB OSBP2 NR1I3 RAMP2 DIPK2A SLC35A3 PLA2G4E SNAP47 FAM47E SLC2A11 NKX2-1 RERG TMC6 PTPN21 GPR176 ATP6V0E2 NEK11 ACOT11 RPL19 GABRQ APOLD1 TECRL LYSMD4 TTLL11 CLDN16 MAFF MGAT5B UBR3 EPHX4 CABYR VIPAS39 ECHDC1 CAMTA1 SIK3 KRT13 PRR29 NUS1 SPATA17 IPO5 USP54 ETNK1 CATSPERD NOCT UBE2F FAHD2A ATG4A SPRING1 HS6ST1 ZSWIM2 RPUSD3 FYTTD1 MPV17 CARMIL3 BRINP2 ANKRD24 DDOST AP3S2 CLSTN1 NIBAN3 LMAN2L ZNF276 CHPT1 CCDC137 SIMC1 RPL4 NUDT13 C1orf53 HGSNAT RADIL CHODL TMEM143 TNS2 CLEC16A RAPGEFL1 PLCXD2 NCOA4 KLHL4 NECTIN3 OTOP3 C22orf15 MBOAT4 DECR2 ERG28 PDSS2 RPL13A TMEM177
Column: supp_M114.043083_mcp.M114.043083-13.xlsx-TableS6-Unnamed_2
Caption: Supplemental Data

Genes (37): HS3ST5 ACOT11 EEA1 ELAC2 KCNS1 CDKN2A NUS1 HELLS ATP6V0E2 GFOD1 NSMF DENND2D ZNF287 FAM185A CDC42EP4 FAM131A RPUSD3 SMAD7 MGAT5B DIRAS3 CDK5RAP1 BTD TOP3A METTL9 RPS15A KCNIP2 RTL8B BTG1 TRMT2B SIAH3 CLSTN1 EFNA4 SNAP91 ARHGAP22 ABCD3 GPR161 GRHL3
Column: supp_M114.043083_mcp.M114.043083-15.xlsx-TableS8-Unnamed_4
Caption: Supplemental Data

Genes (1147): ACADS PSPC1 TNK2 UQCRC2 ATP2C1 RPL37 PRLH PPP1R36 AIFM1 PRORP CABYR MRPL18 MRPS24 MAMDC2 MOB3B CFAP221 VIPR1 TRAP1 ATP5MC2 ACOT11 AGMAT PLAA RAPGEFL1 SNRPE ATP5F1B PARP2 MRPL43 ITIH3 HS3ST5 WDR90 CCDC70 PC FAM47E NDUFA12 PRR5L DOK5 RPL18 PEX3 RGS10 ACADL EHMT2 MCCC1 SLC35A3 EPB41L5 GUK1 MDFIC PCK2 BTG1 ALDH2 CATSPERE MTG2 OXCT1 YARS2 FRMD3 NFS1 CDKN2A AARS2 TAL2 ECH1 ZNF395 CDS2 RPL13A MARS2 RBFA HOMEZ TRMT10C CARS2 COQ10B ANKRD24 EIF3L PCCB OGDHL MRPS17 COX5B TNS2 DCBLD2 ECHDC2 TMEM69 CRAT CCDC137 FAM131A NDUFA7 NNT ETFDH SSH1 SLC25A3 GRHL3 TMEM216 MAFF THG1L MRPS15 KIAA2013 UFM1 IFT74 MTM1 A4GALT ECHDC1 MYRIP DHRS9 LACTB2 AKR7A2 CYP11B1 ATP5F1A MRM1 FAM162B BPNT1 MRPL57 TXNRD2 GLUD2 SUCLG1 OSBP2 ETHE1 FDXR MIPEP AGK CDH24 OGDH MLF1 TMEM101 ACER3 SUCLA2 GMCL1 HSD17B10 SDHA METTL9 MRPS28 MYOCD RUNDC3B MRPL35 C15orf40 SNX10 OXLD1 TESK2 TRNT1 RIPOR1 KCNJ1 PHYKPL COXFA4L2 PIWIL1 OTC USP54 FTMT NOA1 ETFA ATP6V0E2 C6orf136 GALNT8 BRINP2 GTPBP6 TMEM65 PPIF BEST4 COQ5 PMPCB ACADVL C22orf15 LAP3 C1QBP GCNT2 FASTKD1 ATRN ACSM1 NDUFS3 LYRM2 NOP16 TRAPPC5 MPV17L MGARP COQ2 PRAME MCRIP1 ACAA2 COX4I2 MRNIP IBA57 LYRM4 TWNK CIT PDHX TECRL CPOX NDUFB2 TMC6 ETNPPL DGKD LYRM1 APLP2 ABAT FOXRED1 C15orf61 KYAT3 MMD FBXO33 TMEM186 CAMTA1 CARMIL3 DHRS2 BCAT2 HIBCH PNKD DARS2 IQCH OAT PBOV1 ISCU CDK17 RFESD PTS SOD2 HSPD1 TFB2M AP5M1 ACAT1 RPL21 CFAP45 PHF8 COX6A1 UXS1 GTPBP10 AMT SMIM10 PDSS1 ABHD11 USP30 F2R XPNPEP3 PGM1 CHPT1 ZPBP UQCRFS1 ECSIT MGAT4C MAPK11 NECAB2 C5orf63 LRPPRC MMADHC MCEE SLC9A6 FGF22 RPL36A RPL36 PXDC1 GLOD4 FBXL4 MPV17L2 TK2 COX10 RDH14 FGF23 ALDH4A1 NR1I3 VIM TFAM SLC66A2 BDNF COQ4 ELMOD1 NAGS SARS2 PODN B4GALT6 NAXE POLDIP2 COX5A LRIF1 LARS2 DIPK1C ZSWIM2 MTFMT ASPDH PHKA1 CMPK2 REPIN1 ARG2 SP110 GLIPR1L2 PHB2 FAHD2B KRT20 TMEM160 ISCA1 MRPL9 MRRF MRPL39 GPD2 SH3BP1 SPATA20 MTHFD1L PARS2 MRPL3 ADAM32 MTERF2 MTO1 ARHGAP36 AFG1L MRPS25 MINPP1 PXMP4 RPS15 AGXT2 TBC1D16 OSBPL6 MRPL19 RSAD1 COQ10A PPA2 DAP3 CCDC90B ANKZF1 HMGCL MRPL50 DNASE2B ALG3 FAM185A PITRM1 SLIRP COX7A1 CRLS1 C1orf174 NDUFS4 HAGH ECHDC3 MOV10L1 NDUFV3 MCAT SCFD1 LY6H NT5M FAM107B TAL1 PDSS2 HPDL GCLM GOT2 FARS2 COA8 SUGCT ACAD9 MRPL55 NDUFA10 PUS1 ALDH1B1 TTC19 CBR3 ASMTL MRPL47 ACAD10 LAPTM4B MRPS12 PGAP4 ADHFE1 ABHD10 GFOD1 SUN3 PDHA2 GSR PXMP2 CLPP EXTL3 ZNF669 TPM1 C11orf21 NTHL1 RADIL MRPS35 CLPX NIBAN3 NDUFC1 NUS1 GHITM DUT GAL3ST3 ATOSB BID DNAJB5 GRAMD2B CCNP NDUFB9 CAPN14 SHMT2 SLC30A9 TMEM143 PINK1 MRPS26 CHSY1 ZCCHC12 MTIF2 CYC1 VASH2 IARS2 PIF1 UNC13D DLST MICU1 MRPL22 NDUFS1 FAM193A AURKAIP1 COX6C COX8C MRPS21 PLCD1 CYP11B2 BDH1 AGAP2 DNAH5 ACAT2 SRD5A1 MRPL11 EHHADH RGS8 MICU2 TMEM256 COX7C RERG MGME1 RPS17 RYK MRPS2 FPGS PTPN14 ASIC4 FITM2 NECTIN3 SIVA1 KCNH2 MRPS30 COQ7 CASD1 DIRAS3 C1orf94 KRT27 MCUB CYP27A1 DACT2 MSH3 MMD2 MBOAT4 MRM2 DIS3L POLG2 COQ6 RPP38 GCAT OGG1 HS6ST1 CDRT15L2 RSPH3 PON2 GLDC MARVELD1 IMMT STK35 KRT6C CYP27B1 BCKDHA PIGX SPATA17 MSRB2 PANK2 ARL13A GFOD2 NFU1 NDUFS6 ATP5MC1 HS3ST2 PMPCA TMPRSS11D NKX2-1 NDUFAF1 PAM16 CPVL HARS2 CLDN16 NAA38 POLRMT NUDT17 IDE DIPK1B GATB QRSL1 MRPL37 RPS13 NT5DC2 B3GNT4 CCDC51 MTHFD2L ALS2CL TJP2 GLRX5 DIO3 ORAI1 KRT6A BCO2 PTRH1 MTHFD2 ALAS2 IQSEC1 SGMS1 TCAIM MMUT NDUFS2 DNAJC30 SEMA4G FRMD5 SMAD6 ADCK5 NCOA4 THEM4 PLA2G4E MRPL49 MECR ACO2 CPS1 RPL34 WARS2 ZIC4 CEP89 LYSMD4 HMGCS2 NUDT6 TMLHE FAM3D MRPL20 ALKBH7 SUOX ERI2 KRTCAP2 MRPS16 TAF6 TINF2 OTOP3 BCKDHB NDUFA9 LONP1 NDUFB11 SPACA9 PTPDC1 ATP5F1D TNNI2 OXNAD1 KLK11 UQCC1 GATD3 FDX2 MUTYH MRPL36 ACYP1 RPL4 COASY AFG3L2 ATG4B WDR31 TIMM50 MRPL4 EEA1 PDE12 CLYBL ZNG1B DECR2 DBT ACACA PHKA2 FHIP1B RNASEH1 NDUFV1 ACSS3 BTBD16 FNIP2 NDUFAF5 SDHD CEP41 SUCLG2 RSAD2 IDH2 CLEC16A MYEOV FAM120B CADM2 NOL9 FCF1 PLCXD2 SLC2A11 NLN ATG16L2 C8orf82 GNA12 PRSS57 SLC7A2 DCAF17 ACOT7 GUF1 TSLIG2 TMEM223 CYP4V2 COX15 BCKDK METAP1D GLYCTK MATCAP2 NEK6 NEK11 NBEA METTL25B PDK1 CYP2C8 FASTKD4 GATM RPS15A MRPL52 SCO2 SENP7 TIMM29 ALDH7A1 MMAB PNPLA8 CCDC54 PRDX5 MRPL46 MACROD1 ODF2 RPL32 CYB5D2 RAMP2 MRPS7 ACSM5 FAM162A CILK1 MTRF1L CCDC191 LINGO1 PTCHD1 DECR1 DNAJB12 RIPOR2 MRPS22 ECI1 NIPSNAP1 TST MAP6D1 SLC25A10 ANKRD26 ATP5MG ELAC2 COX8A NDFIP2 MRPL54 CPT2 TBC1D32 GALC LMAN2L CIAO3 GLOD5 TRMT2B PRR29 DIPK2A SPRYD4 THAP3 MOGS GLS NUDT19 YBEY C15orf62 NDUFAF3 PTCHD4 KLHL4 EARS2 AQP3 NR1I2 RTL8A BTD NME4 METTL17 MTERF3 CS RMDN1 D2HGDH LRGUK COX16 BEST3 DUSP26 GID4 PCCA NDUFAB1 MRPL28 RPUSD3 MRPS11 MRPL17 RADX MMAA LIAS DTX3L RMND1 MTUS1 FDX1 SLC24A4 MRPL12 SLC32A1 GORAB CENPV ACSL6 CDC42EP4 FREM1 MAD1L1 COPS8 MRPL41 FN3K WSCD2 UNC50 SMURF1 AMPD2 MCCC2 NOX4 RPL15 RASA1 GRPEL1 PTCD3 VARS2 ZNF268 CLSTN1 SIRT5 MDGA2 ABCB8 OXA1L DENND2D IQSEC3 KARS1 GADD45GIP1 NSD2 OSGEPL1 STARD7 HIP1 PIK3C2A SLC45A4 GLUD1 HDHD5 SARDH KCNAB2 SURF1 NPL NCKAP1 TMEM177 WDR54 COX7B KRT13 RARA CTDNEP1 CFAP77 FYTTD1 GLRX2 SIRT3 OPA1 H2AZ2 MYL10 MRPS27 LIPT2 CHST5 UQCRC1 STAR DIABLO HERC5 ADPRS MSI2 ATG2A VN1R4 SDHC PPL CHDH SPMAP1 MRPL27 SNAP47 UQCC4 RPP40 MRPL16 LETMD1 CYB5R4 BEST1 TRMU GPR161 AADAT KCNJ14 ALDH18A1 HSPA4L ACSF2 PPM1K TOP1MT ECHS1 MTIF3 SENP2 DCAF5 MRPL1 TTLL11 DOCK9 SIAH3 KCNIP2 ME2 ZCCHC18 AUH CSKMT EXOG ARHGAP22 TOMM20L PDK2 ELP3 OTUB1 NWD2 PDK4 PDPR C1orf53 METTL26 DNAJC4 CDK5RAP1 ALDH6A1 TPCN1 HINT2 COX6A2 HSCB GPR176 CISD3 ASB8 TPH2 LTBP2 DLAT GPAT2 SDHAF3 MLYCD ERG28 HIBADH DELE1 ABCD1 EFHC1 ISCA2 MISO1 MCF2L STOML2 IDH3A NT5DC3 NDUFS8 ALOX15 DLG3 MICU3 HYI MPV17 IGFBP3 DDOST TBC1D22A NCAPG2 HGSNAT CDRT15 RHBDL3 FAM171B MIB2 PDHB BBS2 ERAL1 MRPS18B SLC19A2 BMP7 NUBPL DNLZ ABCD2 ATP5PO GLS2 COQ3 UQCC5 VIPAS39 EHBP1 PCBD2 NDUFB5 NUDT8 ACAD8 MTCH1 SLC25A43 TMEM87B DHTKD1 RPL35A PEX11B LTA4H ADCY1 ZMYM4 NDUFB8 MRPL51 GPT2 UNG TRIB1 MTRF1 BBIP1 FXN HTRA2 AMD1 UBE2F SIMC1 UBR3 RPL19 FAM107A PGS1 KRT25 COX18 NDUFV2 GCNT1 MYO5B RIPOR3 MRO ATP5F1C ZNF276 ATP5PB MTPAP ATP5IF1 HSPA9 ZNG1A PLA2G3 VPS29 DHRSX CYP11A1 ALAS1 U2SURP IDH3G GLYATL1 PIGA PRODH TRPC7 ATL2 TLCD1 HDDC2 HADHA PPP1R14A PDP2 NSMF SLC7A3 PCMTD2 HSD17B8 MRPL10 GFM1 TUFM ACSM3 AASS APOLD1 STX4 DGLUCY MRPL38 ANKRD62 PIMREG LETM1 COX7A2 FAM227A HADHB IPO5 KCNS1 SSBP1 KRT6B VWA3A COX11 IDI1 NIPSNAP3A AP1G1 PLN ACSF3 ITLN2 DMAC2 VWA8 PLEKHB1 TXN2 NUP188 MALSU1 PDE11A SUPV3L1 CDK18 EPHX4 RPL37A NDUFAF7 MOCS1 PPFIBP2 UFD1 PROC CHODL DMGDH B3GALNT2 MRPS34 JMJD4 PARG TSFM RTL8B NARS2 CFAP91 ACADM EPB41L4B SPAG16 MRPL53 RNLS TICRR BOLA3 WDR81 HOGA1 COA1 AP3S2 FBXL12 DHRS4 SUSD3 MGAT5B NUDT2 PPP4R3B CABLES1 PRODH2 EFNA4 ATP5PF PRUNE2 MRPL58 NIPSNAP3B RFT1 EHD2 ALDH1L2 MGAT4B AK4 GATC ALOXE3 FHL2 PYURF COX7B2 MIMS1 GRAMD1B FASTKD5 HADH ACOT9 PHACTR3 SPG7 KLK7 ABCA5 ADI1 CIDEC TTC39B PDP1 MRPS14 GPAA1 B3GALT6 C21orf140 TRPM8 TMEM37 DHX30 B3GALT2 CKMT2 BPHL MDH2 GTPBP3 FAM81A POLG HDHD3 MRPL34 IDH3B NIPSNAP2 GCSH TNFRSF12A RPUSD2 CXorf58 ETNK1 RTN4IP1 ACSS1 USP53 FECH AHCYL1 SARM1 NUDT13 PPTC7 THSD7A MRPL44 DGUOK ATP6V1B2 C10orf67 SCO1 PIAS2 ZNF644 TOP3A STX16 ALDH5A1 FAHD2A CA5A FH ATP7A THNSL1 AQP6 MSRA SETD9 MRPL48 SPRING1 SDE2 CATSPERD MTFR1 MRPS10 GABRQ RCC1L OXCT2 ATG4A NADK2 RPAP1 TRMT112 ARHGEF10L DDX28 NGB ACADSB DLD ARHGEF11 ABCD3 MRPL40 NDUFS7 COQ9 USP2 SMDT1 RPA2 COX4I1 UBE2W HIVEP1 ABCB7 PTPN21 GPN1 TIMM44 NOCT PTGES2 PRDX3 H2BW1 ZNF586 LIAT1 GRPEL2 DENND1A THEM5 IL24 OXSM SDHB B4GALT5 TACO1 KRT78 NIF3L1 MRPS18A GCDH ATPAF2 LYRM7 CYP24A1 ATP5MC3 SIK3 CLPB IVD SMAD7 SLC25A1 PDHA1 EBAG9 DHODH HIF3A CA5B
Column: supp_M114.043083_mcp.M114.043083-12.xlsx-TableS5-Unnamed_2
Caption: Supplemental Data

Genes (514): KYAT3 HIF3A KLK11 GPAT2 NFS1 LINGO1 ARHGAP22 NCOA4 CRLS1 UNG CDS2 ALAS2 MAFF MRO B4GALT6 ZNF644 PRR5L GPD2 NDUFAF3 KCNIP2 PDHB CABYR AMPD2 SIK3 U2SURP ECHDC3 SDE2 DNLZ GLIPR1L2 NPL MTM1 CCDC90B CHST5 IDI1 PDE11A DNAJB12 USP54 ALDH4A1 CPS1 PITRM1 ARHGAP36 BBIP1 ATP5MC2 HIVEP1 SIVA1 SLC35A3 RPA2 SLC25A10 RAPGEFL1 TESK2 AGAP2 ATP6V0E2 NSMF PTCD3 MDH2 LTA4H PMPCA PDK2 MRPL22 MTUS1 COASY C8orf82 NECTIN3 SCFD1 AHCYL1 FAM107B GRAMD2B MRM1 RPAP1 CEP89 DACT2 LETM1 GALC GPT2 PUS1 SLC7A2 PHF8 MTHFD2L RADIL IQCH TSLIG2 PON2 SLC66A2 CAPN14 CADM2 PIGX FREM1 MICU1 MYOCD LRIF1 SUCLA2 COX7A2 TNS2 IDH3A ADAM32 APOLD1 TOP1MT PPP4R3B MRPL48 RPL4 PRORP DHX30 RPS15 HADHB ANKZF1 DCAF17 CYP11A1 SLC45A4 PRDX5 HERC5 NBEA DIABLO HOMEZ CCDC51 PANK2 RGS8 SUSD3 SP110 PNKD CYB5D2 ECHDC1 LONP1 GLRX2 ZNF268 TNK2 NR1I2 ITIH3 COQ6 SPRING1 MTO1 OAT PIAS2 CLPB TIMM50 MSRA TJP2 NAA38 ADCY1 SENP7 DOK5 NDUFS1 HYI NUBPL FAM120B OSBPL6 TK2 TMLHE MTRF1 RARA MRPL11 SMAD6 PODN USP2 VASH2 HS6ST1 PHYKPL MIB2 ETFDH SMAD7 ACOT7 ERI2 SIMC1 TTC39B HDDC2 EIF3L PTCHD1 C1orf94 ACSF2 PRODH PINK1 MRPL40 ABCB8 GPR176 CFAP91 ECI1 NCAPG2 NEK6 ATP2C1 ARHGEF11 GORAB TRPM8 ZNF276 MDGA2 RPL18 FHL2 FYTTD1 NFU1 PCK2 VIPR1 PMPCB DUSP26 C11orf21 SLC2A11 EFHC1 ACOT9 TMEM37 ELMOD1 OGDHL LETMD1 RIPOR3 IL24 PIGA GPN1 ZNG1A NOX4 ATP7A MTRF1L WDR81 PIK3C2A XPNPEP3 SARM1 FHIP1B PLCD1 TAF6 TRMU ELP3 GTPBP3 ZMYM4 ACADM KCNH2 IDE GLUD1 BEST1 PRUNE2 MRPL47 FAM131A SPATA20 EHMT2 HAGH MLF1 NADK2 MISO1 PPA2 VIPAS39 ATG4A CAMTA1 COQ7 KCNAB2 PDSS1 RGS10 ACER3 CARMIL3 SDHC ACADSB SIRT5 CDH24 RPL36A DIPK1B ACSS3 MLYCD NT5DC3 FAM162A MECR BTD CIDEC VARS2 RTN4IP1 PGM1 CEP41 MRPL52 SNX10 NDUFB8 HMGCL BID IDH3B MRPL37 REPIN1 H2AZ2 KCNJ1 MYEOV KLK7 DMAC2 ALG3 MSI2 MBOAT4 TRIB1 SGMS1 CABLES1 CYP2C8 MYRIP PRAME ATG4B ACAD10 GPR161 BPNT1 PIF1 CDK5RAP1 ISCA2 TNNI2 FAM107A DLG3 ZNF586 ASMTL HADH GRHL3 PARG BTBD16 CYP4V2 UBR3 RADX DOCK9 FRMD3 ADI1 OXA1L IGFBP3 DHRS4 RERG HGSNAT VPS29 ETNPPL MINPP1 ABCA5 FDXR PNPLA8 ACACA ALOX15 PEX11B RUNDC3B PROC ACAA2 OTUB1 FAM193A OSBP2 MTERF3 NKX2-1 AIFM1 ECHDC2 BDNF PIWIL1 GLYCTK ATG16L2 NME4 BDH1 GUK1 G3BP1 ELAC2 STX4 UFM1 METTL25B CATSPERE ATP5F1A FBXL12 NIBAN3 USP30 CFAP221 COPS8 STX16 COQ4 C6orf136 DIPK1C DHRS9 ACSF3 TPM1 ALS2CL MOCS1 TMPRSS11D MOGS UBE2F FAM47E CFAP45 GCNT2 SUN3 LAPTM4B ACYP1 HDHD5 IQSEC1 MRPL10 EXOG VWA3A AMD1 SLC9A6 IPO5 CHODL FH GLYATL1 GRAMD1B CATSPERD GSR MGAT4B ABHD10 MAD1L1 TMC6 NSD2 PHACTR3 RSAD2 CYP24A1 TCAIM ATG2A MRPS27 SIRT3 GFOD2 ANKRD26 ATL2 GNA12 PCMTD2 SSH1 BCO2 BEST3 RMND1 KRT78 IDH2 EHHADH ANKRD24 RFESD MCF2L DECR2 AGK ECSIT FOXRED1 SPAG16 HSPA4L PDP1 MATCAP2 TXNRD2 FRMD5 ZNG1B GFOD1 UBE2W SNAP47 OXNAD1 WDR90 PLEKHB1 NR1I3 ALDH7A1 DIS3L DUT TBC1D16 ORAI1 BCAT2 DENND1A PSPC1 ACAD8 MRPL55 MTPAP CIT PLA2G4E NAXE APLP2 MYO5B PXMP4 MUTYH METTL26 ZIC4 ADHFE1 NARS2 IQSEC3 ANKRD62 DCAF5 FAM227A PTPDC1 NUDT13 CENPV PDHX ODF2 RASA1 DIPK2A VWA8 CRAT LAP3 ISCU CDKN2A NUDT6 B3GALNT2 FPGS LYSMD4 PRR29 B3GNT4 DGKD SLC24A4 ACADVL MTCH1 MRNIP SLC25A43 DNASE2B BPHL ASPDH CLEC16A RNLS KRT13 ALOXE3 ACSS1 ATOSB FNIP2 SRD5A1 PPFIBP2 UQCC1 DNAJB5 TAL1 SHMT2 MOV10L1 TMEM216 TPCN1 KARS1 TLCD1 MRRF KRTCAP2 LY6H MAMDC2 MDFIC NT5DC2 ACSL6 MCRIP1 ZNF669 CIAO3 RIPOR2 RHBDL3 TOP3A PTGES2 NIF3L1 GATM TBC1D22A PAM16 ACAT2 ARHGEF10L
Column: supp_M114.043083_mcp.M114.043083-14.xlsx-TableS7-Unnamed_1
Caption: Supplemental Data

Paper: PMC4390256
